Paper: PMC10000690
Source: Rummagene, which extracts columns of genes from supplementary tables. Genes are given as human symbols even where the study used another organism, and not in the table's order.

Column: cells-12-00759.nxml--Up-Stream_Regulator
Caption: A375, except for PCG1α (3D), COL4 (3D), FN (2D), and αSMA (2D and 3D) (**Table 5**)  Comparison of the mRNA expressions of factors related to oncogenic signaling (KRAS, SOX2, MITF, BRAF, FOS, and STAT3), ECMs (COL4, COL6, FN, and αSMA), tight-junction related molecule (ZO-1) between 2D and 3D cultured A375 and A375DTKRASSOX2STAT3BRAFFOSMITFPCG1aCOL4COL6FNαSMAZO1
Genes (9): AGT, EGF, EGFR, ESR2, FGF2, IL1B, JUN, KRAS, SOX2

Column: cells-12-00759.nxml--Unnamed_0
Genes (7): BRAF, FN1, FOS, KRAS, MITF, SOX2, STAT3
